Paper: PMC8844125
Gene lists read by software from the paper's tables and supplementary files (Rummagene). Names were converted to human gene symbols, whatever the organism studied; row order is not kept.

Column: ACEL-21-e13546-s001.docx-0-Primers
Caption: intrinsic pathway genes Cytochrome‐c, BAX, Casp 9, and Casp 3 were significantly increased (Figure **S1**)  Supplementary Material  Click here for additional data file
Genes (28): ACO1, BCL2, PINK1, LDHC, ENO2, SUCLA2, IFI27, CDKN2A, PDHB, IDH1, DNM1L, IDH2, PDHA1, FIS1, LDHB, LDHA, MDH1, OPA1, BAX, ENO1, ACO2, MFN2, GPI, PKM, PGAM5, MDH2, MFN1, HK2

Column: ACEL-21-e13546-s001.docx-1-Antigen
Caption: intrinsic pathway genes Cytochrome‐c, BAX, Casp 9, and Casp 3 were significantly increased (Figure **S1**)  Supplementary Material  Click here for additional data file
Genes (5): OPA1, MFN2, MFN1, PGAM5, FIS1
